Gene lists read by software from the paper's tables and supplementary files (Rummagene). Names were converted to human gene symbols, whatever the organism studied; row order is not kept.

Genes (93): HDAC7 CSNK1G1 DNAJB12 SSBP2 FGD1 BLNK FOS FST NKD1 EGR3 INSIG2 ATP2A3 RPGRIP1 EDA FUT8 FSTL3 CIMIP2C OSCP1 KCNK9 NKX2-2 ZNF746 TFE3 C1GALT1C1 GFI1B NCOA1 DLG2 ATL1 MLH3 IPO9 FRMPD1 YWHAG GPR85 CHURC1 EPGN ARL3 DLGAP3 ATOH8 LIMK2 PGAM1 ACTL9 LRRC8D GJA8 LRRC38 PLD1 MRPL14 GNG12 CFDP1 APBB3 PIRT MMP14 MCU FTL FOXJ1 CD99L2 CACNA1C VCAN NASP ALX3 KCTD21 IL17RE PTHLH PLEKHA4 KCNQ5 CDH6 TBC1D20 ACVR2A CYRIB MIDN RRBP1 CITED2 KCTD17 FMR1 PCP4L1 SCN5A RC3H2 SPRYD3 KRT35 RFX1 C11orf58 CNOT1 RNF167 DAAM1 GAGE10 FGF8 TGFB2 TINAGL1 NT5C3A BNC1 RNF139 KIAA0232 DMKN H2BC3 JAKMIP2
Column: pone.0211333.s007.xlsx-4_set_l_conserved_promoter-Target_gene_symbol
Caption: were located within a 250-bp distance of the compiled ENCODE CTCF-binding regions (Fig 4A; **S3 Table**)  Lists of CTCF-GLI binding regions.(XLSX)  Click here for additional data file

Genes (1347): CYFIP1 HES5 LSM7 CWC15 GMPR ARAF NRBF2 NPPA PLD2 ARHGEF10L DRD2 COL24A1 LITAF IQCJ-SCHIP1 KANSL1 CACNA1D GPR160 SEMA3A CYP4V2 CENPP PTGER2 KIAA1958 AK9 ZNF774 GSS RASGEF1C PPTC7 RAB2A PRRC2B ENTHD1 QKI CREBBP VKORC1L1 ABL2 FIGLA CAMKMT ESPL1 CIC FAM177A1 ASB5 GDPD5 GRK5 ANKIB1 MTSS1 COL10A1 NDUFC2 BTF3L4 TMEM266 MACF1 ATAD2 FGGY PSD3 HMGCS2 VAPB MOCOS RNF220 ARHGEF4 G6PC2 EFEMP1 PRKCB NAV2 GRID1 AIG1 GNPTAB GIT2 TNRC6A IFT88 CEP128 MRTFA SLC49A4 MED21 DVL2 ANKRD50 FBXW7 LPAR6 ADAMTS14 NENF CLTA BAMBI WDTC1 INSC FXR1 PLXDC2 RNFT2 HCAR1 CALML3 DENND1A LY6H ADAM19 TMIGD1 B3GNT4 PIK3C2G PPP6R2 NLGN1 CHD3 HTR3C RPS6KC1 CEP41 NFKBIZ MAP1B CELA1 ERMP1 CADM4 CDK8 BASP1 CXorf38 PDE10A GJA5 MAGT1 NHLRC3 SPATS2L OR4C3 MAVS PEDS1 TCF7L1 C1orf21 ADRB1 FOXP1 ALDH1L2 ACCSL CELSR1 COL4A1 ABHD12 MRM2 ABTB2 MSTO1 VCF2 OGDHL PTCRA LRRC7 CASP9 NAPA ABCC12 GNB1 SLC43A1 PPL HYDIN NASP PFDN4 LYRM9 GNAS FBP2 FAM184A FBLN1 ABHD17A CHFR IFT52 SLC22A17 BNIP1 CTIF CD70 RAB6B CNGA2 MYH10 ASAP1 KNL1 COX8C YWHAE CFAP20DC SELENOK NGF NEDD9 MKNK1 DNAH14 KCNB1 SRGAP3 DZIP1L TCF20 RASAL1 GALNT1 ITIH6 CCT6B MRPL22 C14orf180 AMBRA1 CCDC125 CHCHD6 MICAL2 SIRAL1 GRIP2 SCRG1 PAX7 MFN1 CEP83 FAIM2 BSN CDYL2 MIDEAS ABLIM3 CDYL ALKAL1 ATP8B1 AKNAD1 WHRN CADM2 NCOA6 PIP4K2A H1-7 WDR59 PLAAT4 MAP7D2 SUMO4 GPR61 ERH DGKA OLIG3 FSHR KDM4C NRG3 KCNMB3 RNF24 PDX1 GABRR3 AVIL PLCB4 MICAL3 RANBP3 DAPK1 FYN DCTPP1 EPHA8 CTDSPL LMX1A CDK5RAP2 CDK1 PPIL4 ETV6 CLOCK ESR2 CDC42EP5 BIVM JAK2 RGS20 CGRRF1 COL14A1 MICALL2 BIRC2 UBN2 SEMA3C CDH13 GTSF1L TTLL11 RPS6KL1 SIGLEC9 PCCB TSPAN9 NUFIP1 TTPA CRHR2 MBTPS1 LCA5L ZC3H13 PRPF38A PSAT1 NCR1 LYZL1 SCRT1 KCNC2 CD58 EPS15 MAPK13 COX11 FAM20A OCSTAMP LARGE1 PRSS16 CAPZB SLC10A7 DBI ATP6V0D2 TOGARAM1 AKT3 MYRFL AGPAT3 RAB6A IK LAMC2 CLVS1 KCNA3 CEP170B NKAIN2 GPR139 PHLDB2 FGF3 LTBP3 IPO11 IRF6 PXDC1 ELMO1 DPM2 NFATC3 CKS2 RESF1 TM4SF5 CTNNA1 L3MBTL4 LEFTY1 NOS2 TMEM45A MX2 TMEM254 MTCH2 SETMAR ALDH1A2 CSGALNACT2 TMEM71 KIF21B CEP68 RAD54L2 COL23A1 GPATCH2 TLL2 ANKRD45 ADGRF1 FBN2 FSTL4 FERMT2 ATXN7L1 NADSYN1 MAFF FAM222A CYB5B PPP1R12C EIF2B5 MTFR2 GSG1L ABCD3 PIGP C19orf81 NBPF20 DYSF PIK3R3 DOCK9 DLD IL5RA GABBR2 ABHD5 KCNK2 PTPN23 CNPY4 CEP57L1 HACE1 CTXN2 BCAR3 COL27A1 KIAA1549 HEG1 GPR4 LY86 FBLN7 CDIP1 ATG13 GNA13 CDH4 PAPPA2 ECT2L ZKSCAN3 MAP4K3 EVA1C NRF1 AP3S2 CNOT1 PCSK5 GRIK5 ODAD1 XPA CENPF HPCA KATNBL1 CDC16 HELZ PRKAA1 EMC1 FLNB GOLM1 SPI1 C1GALT1 DNM3 KRT35 USP36 MOSPD2 RAP2C CDKN1C CNOT4 PKHD1 TMC2 DNAH1 PACRG CHST15 PRKAG2 UBE2QL1 STARD13 LHB RANBP17 MAN1C1 PADI1 SNX17 HK3 SORBS1 SDC2 NINL ATP1B4 ANXA6 NEDD4L LAMP2 SCAMP1 MAP3K5 CRYBG2 EML5 GPC5 CSDE1 TRIO AFG3L2 ARAP1 ENO4 ARMH4 CDK17 TMEM250 C6orf89 DMD PDCD7 FGD4 PPCS GBGT1 PRSS12 MAP3K14 FRMPD2 LRP1 MTNR1A CARS2 PPP2CB PKP2 CALML4 BABAM2 RASA2 SELENOI NRXN3 FAM9B BCORL1 HCFC1 PTK7 EMILIN3 CNNM2 CDH9 PDCD1LG2 CDC42EP4 TFAP2C SLC6A1 CCNY SLC46A2 CHST8 RBM25 BEND7 MYRIP EMSY MTG1 DSCAM LRP8 TRPC7 TRPV5 FAM9C PHYH GTF2F2 AAK1 B3GALT2 IQSEC1 CCDC85C MEIS3 GDF10 PPP1R3C DNAH17 ACLY LIN7A SGCB CLXN MRPS23 CST7 CLASP1 EVX2 SOCS5 KCNQ1 AMZ2 EFR3B COP1 HTRA3 GRN BAIAP2L1 CENPN DBN1 EP300 ANKDD1B ATRNL1 ASXL1 SUSD6 FRYL SCUBE1 PRORP FAM13A NES ASTN2 IBTK GALK1 PSMD9 ELMOD3 GPR18 TAF1B MPRIP DGKG NUP133 CERS6 ANKRD63 PGPEP1L KCNK13 CLN8 LAMP1 ATP1B1 ADAM12 JMJD1C EXOC6 CXCL3 TSPAN7 RGL1 APPBP2 ADCY7 HDAC11 ZDHHC7 CRB2 ARF4 SCYL1 B3GNT3 BARX2 SPECC1L PPRC1 ACOT11 DHX35 GLB1 ANLN ELOVL6 RASEF PTTG1IP ADAR CTNNA3 ZNF394 ITGAM DNAAF8 FRG1 FMNL2 IFITM10 CCR6 HTR5A KCNN1 FOXP4 NUGGC FAM221B B3GNT5 REST IL16 CCDC148 CD2AP ARK2C NAP1L4 SREK1IP1 CCDC3 NTAQ1 ISCU OARD1 KLF8 TAS1R1 CLDN2 GRIK3 MAP1LC3B2 ADAMTS1 ARHGAP10 CDCA7L DHTKD1 RNF121 DOCK4 PAMR1 MED14 LONRF2 SH2D3C HOMER2 C6 SPMIP3 RABGAP1 KRT71 ADAM7 ISY1 FGD5 BEST3 GRIK4 ARHGAP25 TWIST2 LEF1 NF2 CXCR6 C14orf39 GPC3 FAM227B LSM12 NUAK1 HMGCL BRPF3 MAGI2 IPMK CERCAM ACRV1 VWA3A ERFE CCDC91 STMN4 ASCC2 EEF1AKMT2 GRHL2 FCRL5 SOS2 EYA2 ZFAT FGF23 MESP2 NRGN UBTD1 KLHDC4 MED27 EAPP FARS2 ANKRD30A DCAF8 HEY1 ADARB1 DOCK7 LDHB ID4 KIF1A H2BC15 ACTR10 AGTPBP1 CEP43 RAPGEF1 PDZD2 GCNT2 FHAD1 FBXO16 MOK ATP4B IL7 DR1 KIF5B GARNL3 PRDM7 GFRA1 CROCC FN3KRP FANCC DYNC1LI2 FLRT1 BEND4 RIOX2 RGS12 KYAT1 TMEM145 ZNF865 CHP2 COL5A3 APBA1 DHX30 SERPINE1 PPAT HECA PTGER3 CHRNB4 SYCP2 GLYATL3 LRRC8D SLC26A2 PKIB LPAR3 PIEZO2 POU2AF1 GYG2 SLAIN2 CFAP96 LRRN2 ITGB6 SLC2A12 MYO9A ATP6V1H IMPDH1 CYTH3 ACSM3 H1-6 MECOM ILF2 CCDC87 CDKAL1 DNAJA4 CHD8 ARSG RCAN1 LDLRAD4 MAPK8IP1 TBC1D23 VXN KCNMA1 CTNND2 BOLA1 RBM20 AMIGO2 TRERF1 DNAJB8 ARHGAP40 CDKN3 HHIPL2 HCN4 AVEN CPN2 FPGT NBAS NCKAP1 CTR9 CISD2 ASB16 MBD5 GOLIM4 RGS5 ALCAM RBM28 SPIRE1 ATL2 HEBP1 OAF TMCO4 ACOX2 DNAJB2 AKAP19 GABRG3 IGSF9 CANX JARID2 SESN2 PRKX PAX2 CR2 CLDN10 NXPH1 AGO3 HS6ST2 EPB42 ADRA1D BRD10 ADO FRMPD4 RBFOX1 UTP4 CA7 BMAL1 DAP3 CALML5 RSPH4A ANXA13 CAND1 ADGRD1 ANXA2 INPP5D PSMC2 DUSP16 KCNA1 ARB2A ANKS1A MYO18A FSIP1 KRTAP26-1 PIK3AP1 FRMD4A STOML3 OR5AN1 HIPK2 R3HDM2 SBK2 SLA MARK2 FLT1 XXYLT1 PNCK ENDOD1 SMG9 PARVB BMP6 KLF15 PCP4 FAM8A1 NDNF PITX2 BYSL CLPTM1L OXNAD1 ATP5F1C LRIG2 COL25A1 PHLPP2 MAST4 DST ZNF385D AEBP2 NID1 WSCD1 SHTN1 UBR1 MAML3 GAK PIGH FAM241A C7 MRRF HPCAL1 RHOA GBE1 MYBL1 CCNDBP1 MEF2C PPCDC DOCK3 AHCY FHIT DNAI1 ANKRD10 LTBR GALR1 AFF1 EPHA6 PLLP MTUS1 CEACAM19 C17orf107 HSD17B12 ATRAID CASQ2 CSHL1 ANTXR1 AJAP1 CFAP69 ZNF77 STX11 DNAJC25 TNK2 COL15A1 COL12A1 GAB1 C3orf70 MIA3 FAM187B PFKM MTMR2 VPS45 CAMTA1 EHD3 CYP1B1 NDUFB11 NMNAT2 NOP58 CLIC5 GIPC3 CCT8L2 ASH2L CFDP1 PRPF8 ARHGEF26 ATXN10 NFU1 RPA3 NCAM1 C5AR1 ASAP3 ARHGAP26 OTUD4 DOCK11 BIRC6 RPL10 CCND1 RAB38 EVI5L GAB3 DCAF17 ANKH CDKL3 TRIM44 KIF1B TENT2 DCUN1D5 AP1M1 C1QTNF1 DNAJC10 GAB2 EIF1B HNF1A C4orf50 BBOX1 CACNA1E LAMC1 ATP2B2 BCL2L1 DAD1 UPF3A DIXDC1 CS ADAMTSL1 NCAPH ADAMTS2 SH2D4A ADAMTS3 DOK7 PAM HCN3 DENND4C CDH6 MEX3C PUS7 C17orf67 CLDN7 SIDT1 MRGPRX2 PBX3 CDH26 HMBOX1 PTCH1 FAM168B AMOTL1 CDH1 GFPT1 EFNA5 NT5M EPN2 TOMM7 C16orf95 SYNRG SLC9A4 TKTL2 ZNF569 EDA HPSE2 GP9 CD9 LRFN2 ADCY10 PEMT OR2A12 C4orf51 NPEPL1 PAICS TBL1XR1 CDC14A AHDC1 SGK1 SMG5 MCF2L PAFAH1B1 DFFA PLPPR1 ITPRID1 FOXN2 FRY DIP2C CCSER1 GNAL SMAD5 KLHL6 PRKCA HECTD4 PRR15 XPO4 HCN1 BRINP1 BDNF MED24 MIXL1 MPP3 ATP2A2 ATL1 S100A16 RGS3 DEFB136 TAF2 LMNTD1 HOMER1 RMDN3 MAP3K6 UPP1 BARHL2 RNLS P2RX6 AP4M1 RNF180 GALNT8 CERT1 DISP3 DPYSL2 HOXB1 DDIT3 MT1H AXIN2 FIP1L1 NET1 MAPRE2 CRACD ESPN ZAN HMGCLL1 SPIRE2 GNAQ AKR1C2 MBP LPCAT1 HHLA1 ACER2 CRPPA HP1BP3 OXR1 RBFOX3 HIBCH ATR KCNA5 EFHC1 CACNA2D3 ADD3 RBPMS NNT DSC1 IPO7 MTOR IFT43 PCDHB15 OR13H1 DAB1 CSMD1 SEC22C ASIC2 GLIS1 NCOR2 KIF9 FPR1 ADCY5 LRRC20 TFCP2L1 MAB21L3 ACADM MALL F13A1 ACVR1C DOK5 OAZ3 HDGFL1 RNF212 PPEF2 ATP1A4 SPDEF LIPC LGR6 LEPROTL1 RNF183 ANKRD16 PBX1 PKD1L2 PRKCZ RALGAPB HSD17B4 APBB2 MFSD1 IQUB GPX5 RHBDD1 GRIP1 AKIRIN2 PRKCQ EGR1 CDC42BPA APOO ADAM21 PPP1CC GLDN REC114 SELENOO SH3TC1 CEP19 MND1 MDM4 PLEKHG3 LRP12 SNX4 SRL RHOQ NDRG1 YTHDC2 PTAR1 ACOT7 G3BP2 PIK3C2B HECW2 FOXJ3 CLEC3A HYCC1 KAZN ADAMTS9 ANKRD49 SLC6A11 KCTD10 AIFM2 ATP8B4 MORC4 KSR2 TMEM273 KIF15 PSMA5 CD300E PLXNA2 CFAP144 CRISP3 DNAJB1 MYO16 ISG20 ADK MANSC1 CFAP77 PIERCE1 SENP7 IFT46 KDM4B FLII ASPH ADRA2C ERVFRD-1 ATG4D EDEM2 ADRA2B OSBPL1A INAVA CA13 NUDT14 ADARB2 EIF3H PLAT HEMK2 ELF2 HLTF DEPDC1 SYNE3 PHF21B ARL5C CCDC124 DHX34 CMIP CDC42SE2 LYPD4 ARPP21 BRSK1 FRMD3 HAPSTR1 ABCA1 NFIA EML1 EXOC2 ADGRG3 OPN3 BANF2 NPNT PRMT8 DDX27 KRCC1 PTGR3 ITFG1 CACNA1C PTPN21 TBC1D22A CAP2 CCDC178 OR5AU1 ASAP2 RWDD2B GPAM FAM110B ZC3H18 ADAM29 STYX F8A2 PURG ABT1 IKZF1 ACTA2 PHACTR3 NXPE2 FREM2 FNBP1 HEATR3 PEX13 PAX6 CCDC69 CNTN4 SKP1 IGF2BP3 L3MBTL3 FANCG CCDC185 SHLD1 ATP5F1B PRR4 NBR1 MFSD11 ACOX3 KCNJ6 BACE2 CACNB2 GOLGB1 LRP2 GSK3B ZNF432 ARG1 OSTF1 ISY1-RAB43 DYRK3 ANKRD17 NUP93 RERE C2CD2L HIF1AN IMMP2L NAALADL2 MLYCD CPOX RBM5 GRPR PABIR2 SETD2 WWC3 FUBP3 KIFAP3 FOLR1 CYTH4 MMP15 CRYL1 DNAJB4 PRNP APOL3 CGN MIPOL1 FRZB CMTM2 HTR4 ARHGEF2 AMZ1 SLC7A1 ESRRA PTBP3 TLR8 COG5 ESRRB F2 AOPEP ATP6V1E1 XIRP2 IFFO2 CFAP418 ATF6 HS6ST1 GATB PSPC1 SYCP1 C1GALT1C1 AKAP6 TMEM170B CELA2A HYOU1 ASS1 JAK1 ESR1 CTSS KATNIP C1QL2 DYNC1I1 FMN1 CTBP2 KLHL32 FAM50B AHRR LRMDA GPR63 FCGR2B QTGAL EHF PAPSS1 RHNO1 ASTN1 PDE7B NIBAN2 DDX10 BMERB1 AMN1 NOTCH3 SNAP25 ARID1B CCDC92 NTN4 MAPK8 B3GNT9 PHRF1 PTPDC1 MAP3K15 POU6F2 CENPK PPP4R3A ORM1 FTCDNL1 TEX47 ENTREP2 PDE8A PALM2AKAP2 CCDC180 CASZ1 REEP3 GRIPAP1 IL31RA CMKLR1 EFHD2 KLHL5 CNDP2 CDHR2 RSRP1 FOXO3 OBSCN C2CD4B SAMSN1 CHD6 LIMD2 QPRT COX20 RASA3 GABRR1 FSD2 CPLX2 KLHDC7A MON2 MECP2 MDGA1 KCNK9 ITGA11 CATSPERB MME MSN PTPRT
Column: pone.0211333.s007.xlsx-set_l_noncons_distal-Target_gene_symbol
Caption: were located within a 250-bp distance of the compiled ENCODE CTCF-binding regions (Fig 4A; **S3 Table**)  Lists of CTCF-GLI binding regions.(XLSX)  Click here for additional data file

Genes (237): KCNMA1 SPATS2L CACNG3 B4GALT2 PCBP4 H1-4 AMMECR1 AFG3L2 ANKDD1B HIC2 IL16 ZDHHC7 NUP43 PAFAH1B1 MSC RGS7 DIS3L KIF1B LAMA2 CDK19 UBE2E2 NCOA2 UPF3B NTN4 PCGF3 RAB30 PYGO1 HYAL3 ACAP3 PCDH1 LGALSL ASCL2 AXIN1 HOXA11 ZC3H7B SMKR1 ACYP1 CARMIL3 BAK1 MTF1 EPHB1 MMD ATRN CTIF TBC1D22A AMELX AHDC1 BOLA1 COMMD3 SESN2 BRWD3 PPP1R8 FBXO28 DUSP4 GCNA CHD3 CFAP47 ARID2 SLC5A12 POU2F1 CRY2 AMER1 FRYL C1orf116 POU3F2 METAP1 NKAPD1 CABP1 DENND10 CDYL2 UFL1 LMTK3 POLR1A PRUNE1 SH2B3 CDH6 C4BPA TAC1 BCOR SFRP5 PXYLP1 OPHN1 PLAG1 CTNNBIP1 TMEM35A FGF10 BMPR1A ADCK1 FOXN1 KIAA1328 ABL1 MGAT4B SNRNP70 PHF21A CDC25A RBM7 KSR1 SMIM23 ENOX1 KLHL33 SLC44A1 ZBTB18 AMIGO2 CAMK2N1 KAT6B APC2 PKHD1L1 DPF2 PSMD5 APC KHDRBS3 JAZF1 PPP1R14D GRIK3 COG6 GFPT1 MAML3 CCNB2 DISP2 BCL6 BHLHE23 IL27RA SACK1H DCXR FANCB CYB5R4 INSL6 NAALADL1 DOCK10 PHF8 GRIP2 SSMEM1 MACF1 GMIP FAM89B TNIK ING3 BANF2 EFHD2 USP42 PTCH1 LEMD1 C9 ZIC1 ERRFI1 LGALS1 MOGS DNAL1 FOS SLITRK6 ACBD4 EEF1E1 PLEKHA5 RCOR3 MAN1A1 KIT WDTC1 MYH9 GLRA1 DKC1 DESI1 LURAP1 MAF1 TXLNA NRGN PLCB4 CPA4 ADCY7 SP1 CFAP46 KCNQ1 FOXG1 FAM120A ATP2C1 UBL5 BARHL2 CLK2 NTMT2 NPM3 MPC1 ATF7 MEIOC TMEM134 EXOC6B HSD17B10 MAD2L2 GOLGA7 HES1 MED19 ATP6V0E1 TMEM127 PRDM1 EFNB3 CDH18 CDH26 FNDC3A GFRA1 SFTPA1 KCTD18 CACNG4 CYP26A1 CAPRIN1 BMAL1 OGT KANK4 BTAF1 DENND4C BORCS5 SLC35D3 DNM2 TFAP2B BDP1 DTNA VPS37C ATXN7L3 APLN RBX1 FLRT3 ULK1 FLRT1 STK33 HKDC1 LINGO4 PCYT1B MNT CLMN CCDC66 CDKN1B DENND6A RNASE11 LSAMP PTPN12 ATP9B DAGLA CFAP141 EXTL2 VEGFD
Column: pone.0211333.s007.xlsx-5_set_k_conserved_promoter-Target_gene_symbol
Caption: were located within a 250-bp distance of the compiled ENCODE CTCF-binding regions (Fig 4A; **S3 Table**)  Lists of CTCF-GLI binding regions.(XLSX)  Click here for additional data file

Genes (38): EXTL1 NKAPD1 RMI1 GUCA1B CPNE9 MUC12 CCDC196 POLA2 C1orf174 BRWD1 GPR101 CWC25 DEGS1 ODAD1 GNG2 RRP7A GPIHBP1 UFSP1 GRIPAP1 HECTD3 B4GALT7 ZNF630 DAAM1 MIDN IL17RD RAB9B GJB7 GJC1 GRAMD4 GNPAT WEE1 MTM1 NRDE2 AIP SRRM1 PMEPA1 CDC42SE2 TNFRSF13C
Column: pone.0211333.s007.xlsx-set_n_nonconserved_promoter-Target_gene_symbol
Caption: were located within a 250-bp distance of the compiled ENCODE CTCF-binding regions (Fig 4A; **S3 Table**)  Lists of CTCF-GLI binding regions.(XLSX)  Click here for additional data file

Genes (593): RGS8 MATN1 DMAP1 MRPL13 C1GALT1C1 GRK5 ATP7B AP4M1 EBF3 URGCP ATG3 GCNT1 DNAH2 ERICH1 ALG8 COX6B1 SEM1 HSD17B3 SLC8A1 MELTF AFF1 NFKB2 CUL2 BBOF1 FAM107B FBXL4 PIWIL3 SHANK2 HIF1A KIAA1549L ZSCAN4 ERBB3 CCIN CARS2 FBN3 ARMH3 BCL7C NOS1 USP33 GLIS1 CEP112 GRAMD2B CD101 SCML2 NXPH1 AGR2 HAP1 CCDC200 CCDC30 FHAD1 CAMK1D FCSK FAM135A PPP2R5E CLEC9A DNAJB8 AP1G1 DSCAML1 RBP1 MUC3A MOXD1 CTNNA1 AP2S1 AFF2 MKNK1 ANKZF1 ANGPT4 MLLT10 ARL3 COL4A2 RASEF CEP250 POMT1 ST7L CDK6 PACRG PTPN3 FOXO3 CRY2 ANGPTL1 IP6K3 SF3A3 DRC10 ACTL8 CHD4 EGR2 DIMT1 ZFX PPP3CC RBFOX3 EXOC6B AK2 C1orf198 ARR3 DDAH1 ADAM10 EHHADH PCGF6 RAD18 FBXO10 FZD1 TREML2 CCDC87 COPRS AHRR DLGAP3 CACNA2D4 EYS OTOF MYRFL DIP2C MBD5 AGAP3 RNGTT NEBL CEP135 CCDC159 TAF8 RAPGEF5 GIMAP5 KTN1 NLRP14 DNAAF5 RNF217 TEX47 PCDH9 IL5RA MNX1 ASAH1 CPEB2 RAB3B RAB28 RASA2 CCR6 LIMA1 EGFR TTLL10 COQ8B AADAT VCP NFIB PCNT ARHGEF2 OPHN1 CDH26 ELP2 LDB2 KLHL36 EPHB2 LANCL3 ATP5MJ CALM1 KCTD10 DCTD GALNTL6 GDF6 PAQR5 PBX1 RGS7BP C1QB EIF4H MAST2 DBNDD2 CXCL1 DUSP22 PRTFDC1 EXT1 ABRA CACNA1E MTSS1 FAM81A MAP3K7CL DYNC1I1 USP44 CAMSAP1 EPM2A PLXDC2 ANKDD1B MICAL2 IL15 ZMYM4 FARS2 FAM149A H2BC5 ANKRD13A ACE SETD1A COX17 SLC29A3 GRM7 SFRP5 REC114 FAM222A INSRR XXYLT1 CTBP2 PHF5A G3BP2 CLIP2 SPTBN4 PLCB4 DLGAP2 AMMECR1 MGAT4A GRIN2A PRG2 ARHGAP10 DHX58 MFHAS1 LYPLAL1 NKAIN1 CCM2 EREG ANKRD29 GPATCH2 GNAQ NAV2 SIPA1L2 ALG14 FRY BEND3 ABCC4 PCP4 GRIP2 AKT3 NEU3 PLCH2 BTD COL9A1 BGLAP MACIR PRSS12 DNAJC10 SEC22C KCNMB2 RPRD2 IREB2 C17orf107 NDUFAF6 MRPL14 KRT15 ARNT2 RBM47 SLC2A12 TMC6 DENND1A SMC5 CNGA2 NOX5 CDH13 EAF1 PDE4DIP PLSCR2 MAP10 USP10 CEP41 DEFB115 ABCA8 PSTPIP2 FHOD3 PIK3C2G RHBDD1 ISM2 VEGFD EGFL7 COL17A1 PIEZO1 CATSPERD PRR16 KPNA1 TTC9C ANKRD62 ATP2C2 PIDD1 CENPP RIMS4 ARTN ERBIN DNMT3A CCL20 BMP8B SCML4 CYB561D1 CSTPP1 WASHC5 HPS1 ANKUB1 RPL18A HMMR PRC1 CLASP1 DNAH14 LRBA IGF1R DOCK10 MERTK METTL5 IDE PTPRS MTCL1 KMT5B MACF1 PTPRK NFASC ZMAT3 INPP4B SLC22A11 NBPF1 RETNLB CD69 CCDC8 SS18 ENOX2 ADCY7 DHX32 CPE KAT6B FANCC MVB12B GABRG3 CTDP1 CALML4 HIP1 DDN LEPR SRC CDH6 LGI1 COX5A CTPS1 B4GALNT3 FGF3 FBRSL1 MTF2 RBM17 RAMP3 EHMT1 ADAM22 ZNF383 VSX2 ACO2 PRKCZ PAXIP1 CHAF1A CD248 ARAP3 DRD2 CARTPT ATP13A3 XKR9 GLRX KIZ GNAI2 ASTN2 ZNF408 VCAN PDS5A SSBP2 EMSY DNAJC15 CRISP2 IQSEC1 MTRF1 FAM186A EFNB1 R3HCC1L ACTA2 ATXN7L1 CLTC ATP6V0D2 SCAP RAB31 DENND6A NME1 FLRT1 RHOF CTC1 OGDH MYLK4 GPBP1 SLC2A7 KIF14 ANK3 PYY TNFRSF10C SERTAD4 EIF4G3 CCNF KIAA0232 APOF MAGEF1 MECOM EPSTI1 IGDCC3 ABL2 MAP2K4 BCAS3 TBC1D22A ARHGAP19 NPNT HAUS6 SEC14L6 DSCAM CEMIP ACP5 ABCA5 EDN1 AGPAT3 AGK NIN GADD45B KCNA5 CPT1A UBAP2L TEKTIP1 MATN2 NPTX2 PRRC2C AFTPH CC2D2B COL18A1 DLK1 MGAT4B CAMK2N1 RAD23B PAM DSC1 FAM177A1 REEP1 TBC1D22B PLEKHA6 RPGRIP1 NEK1 AKAP13 LRP5 GPRC6A DOK5 MAP4K2 CDKAL1 KCNN1 CPNE4 CRHR2 KIAA0825 NDUFB9 ACAD10 ITPA SERPINI2 ELOVL2 AOPEP FER1L6 DMXL1 SHLD1 ABRACL MAP2K3 SMTN GJA9 RAB11FIP1 BATF3 SPATA31F1 BRIX1 EPHX1 NR2C1 LOXHD1 WDSUB1 OCSTAMP FCGR2B ATP6V1C1 PATJ C20orf173 IYD FANK1 MOGAT2 CHI3L1 C10orf71 DYNAP ANXA7 PIWIL1 PLEKHA4 ATP9A LONRF1 MAML2 CCDC57 NCOR2 EGFLAM DTX4 CRISP3 SCAMP1 HNRNPH3 DHX40 EIF5B LIMCH1 FSD1L PLEKHG6 CDK12 PGPEP1 FCGR2A ACE2 CLIC6 MRPL48 PGCKA1 DISP1 PRORP NHSL1 CPN2 CTNNBL1 DST MARK3 BBS5 ERP44 DIP2B DUOX1 FNBP4 STT3B CMSS1 E2F7 KCNV2 NDUFV2 AFG3L2 MTMR10 DIXDC1 NKX1-1 EIF3H ZMIZ1 STRA8 GPN2 CD247 FUT8 ITPR2 DHRS2 FAM110D INCENP ACSBG1 ANKRD30BL DDX19A MBOAT1 PRDM16 EDDM3A EID3 CCNY APC CRABP1 TMEM156 CDK5RAP2 IMPG2 PDE6H GPC5 CALCR SRGAP3 LPGAT1 CLIP1 ADAMTSL2 H3-3A MAPT NOD2 SEMA4A MCOLN2 FIGN FAM204A ARHGAP25 FYTTD1 ANK1 KCTD7 ALDH5A1 BNIP3L MYOM3 ABL1 ARF6 ID3 EIF2B5 EVL DISP3 PIP4K2A ZKSCAN4 METTL15 CDH18 PNKD INSC SPECC1L C2orf80 KCNK1 ETS1 FADS3 MTRES1 TRIM3 AP1M2 F9 PREX2 OXNAD1 CHMP6 GTF3A NDUFA3 PSEN2 TPM4
Column: pone.0211333.s007.xlsx-set_n_nonconserved_distal-Target_gene_symbol
Caption: were located within a 250-bp distance of the compiled ENCODE CTCF-binding regions (Fig 4A; **S3 Table**)  Lists of CTCF-GLI binding regions.(XLSX)  Click here for additional data file

Genes (321): KLF9 CPM ENOX1 A2M NINJ2 MOXD1 NUDT4 SEMA3C NRP1 ID4 EMP1 SHFL KLHL14 CHAD CPLX1 TFPI2 DAZAP2 NR4A2 MPZL2 TMEM47 PALM2AKAP2 ITPRIP ANGPT1 IGFBP5 RASSF8 HBEGF HMGA1 SPRED2 CDK8 TMEM150A INPP4B TIMP2 CACNA2D3 ANKH EIF4E3 RGL1 YPEL3 PER1 SUSD2 FBN1 GLRB ADAMTSL3 TMEM190 TSPAN15 STAT1 TF LAMB3 CD14 LRRC37A3 RBP1 NFATC2 AVPI1 AHR SCARA5 ANXA4 HAPLN3 CNTN1 PTPRG LURAP1L MSX1 CNOT12 NYNRIN DDX3X PTX3 FN1 RUNX1 DPT FABP7 CYB5R2 DACH1 ADAMTS5 CPAMD8 LDLRAD4 SERPINE2 SLC35F3 PLA2G4C PPP2R2B PRICKLE2 NEBL DUSP4 MEGF10 PHLDA1 NFKBIZ SMAD7 BCL2L11 FGF2 PHACTR3 TBX5 MMP2 ITGA6 CCK PLSCR1 AKR1C3 ID2 DUSP5 NTRK2 CAMSAP2 H2BC21 PLCB4 HOXD1 PSD2 SAT1 TSC22D1 ITIH5 ADAMTS2 RTL3 CTSF CMTM5 C1orf116 GADD45A SUSD5 CHST4 TOX LTBP2 MEX3B DIXDC1 MSANTD2 PLAAT5 PLPP3 PRRX1 EGR3 BICRA IL4I1 MANSC1 MICALL1 FGR MMP1 CABCOCO1 RCAN2 ZEB2 VAT1L TGFB2 PELI1 RIMBP2 ZFP36L1 CX3CR1 NAA15 UBL4A CRIP1 GAB2 MAN1A1 RAB28 SMIM11 RASD1 TRIB1 POU2AF3 SLC25A4 RIN2 SPRY2 TAFA2 C1QTNF3 ACVR1 DIPK2A ZNF710 LRP10 SPRY1 ZNF503 FGF18 CCDC126 IL32 S100P IFITM3 NACC1 FRMPD4 CAMK2A CLCF1 PLK3 SEZ6L2 SFRP1 AFAP1L2 MAFB RBMS3 CCN2 BHLHE22 PTPRD TIMP3 ACTR8 PSTPIP1 CFP AXIN2 ELK3 ADCY4 CHST2 ELL2 PLEKHA5 PDGFRB CNOT6 MT1A GPM6B KIFAP3 FAM107A USP53 COL8A1 BMF ARHGEF15 EMB FAP HOXC13 ADAMTS3 FGL2 FZD1 GAGE7 NAMPT LDHD SP110 RFTN1 PACSIN1 MECOM MAN2A1 CYP4X1 ARRDC3 PGM5 MPZL3 APOD HCK PLEKHH2 COL20A1 MYBPC2 SERPINI1 PRPH2 TLN1 TLE4 ETV5 INSL3 DMD SEMA6D HES1 PLAA IL10RA SOCS5 CPNE6 C1S SGPP1 LMO2 IFFO2 SGCA ZNFX1 IFIH1 SNAI2 GADD45B CRY2 ZDHHC18 NAV3 TNFSF13 KLF13 CEBPD CYRIA PTPRM AGT PODNL1 TMSB4X MERTK ADAMTS6 CNTNAP4 ADGRA3 ALOX5AP SLC4A4 SAMD4A LPAR4 IRS1 EXT1 CSRNP3 PLA2G5 CCDC88C OTUD1 RGS16 CYLD SIM2 RNF128 ZFP36L2 ARHGAP29 NXNL2 MEMO1 TNFRSF21 SLC6A19 LRRTM1 SMAGP H2AC4 NR1D1 CHST8 KLF3 CCN1 CRYM RTL5 HAS3 RGS2 TMEM201 PTGS1 PTPRZ1 PPP3R1 SMOC1 PPP1R1B SLAIN1 CRYAB CCL2 RHO ATOH8 ABCA1 PIM3 AKR1C1 LRRC8C PLTP IGFBP6 LGI4 SOD3 SPOCD1 BMP2 KLHL41 STK32B GPR88 MTSS1 PDGFC CYBRD1 LMCD1 BMP4 NUAK1 SPRED1 SGK1 KLF10 NR4A1 BCL6
Column: pone.0211333.s006.xlsx-1_DEG_up-gene_symbol
Caption: data revealed 336 upregulated genes and 215 downregulated genes upon inhibition of Hh signaling (**S2 Table**)  Lists of differentially expressed genes and results of GO analysis.(XLSX)  Click here for additional data file

Genes (190): C3AR1 SNCB SLITRK5 SLURP1 CDH13 RHPN1 CHAT RTN4RL2 LTC4S SFN HGF FEN1 SSTR3 GMDS PTCH1 SLC30A2 NEUROD2 IFI35 TNFRSF18 PRKCB S100A5 KRT14 FLRT3 CSDC2 ZSWIM8 RTN4R TMEM171 IAPP FBN3 PPP1R14C H4C8 PTPRN2 FANCE MATN2 CTXN1 ANGPT2 SH2D5 ADGRL3 NFATC4 TMSB15A COX6B2 MEGF6 CLDN3 VEGFA H4C9 LAMA1 A4GALT TCAF2 PLCXD3 TUBA8 VAMP2 SRPK3 SMARCA4 GZMM EPHA5 ANOS1 TLR5 CHRNA4 CNTN5 E2F2 GPR119 TLCD3B BDKRB1 FOXL1 CHRNB2 PTPN14 KCNJ8 H4C4 SUSD4 CGNL1 ARHGAP26 MT1F HES6 MUC6 CFD ARL4C RAMP1 UCP3 SEMA5B CPZ P2RY1 UCN2 DIO3 H4C13 PRDM13 H4C2 SEMA6B GPAT2 INO80B DOK7 A2ML1 YPEL1 MNX1 STAC PTGES SLIT3 FADS3 PPM1F CES1 TTC39C TMPO TRIM29 CEACAM19 ETS1 GPR12 VASH2 H3C10 HHIPL2 FGFBP2 CHRDL2 ADGRV1 MUC3A AAK1 H3C4 ADAMTSL1 CDCA7 GH2 FCGBP H1-5 DCLK2 ABLIM1 TMEM95 DNAH11 MEFV ASTL LGALS3BP HHIP IGDCC3 EVX1 H3C7 VWA7 PCDHA8 CNN2 PTPRH MMAB HILPDA TOMM20L PODXL INSIG1 GDF10 PCP4 MAGEA6 H2AC16 MTFP1 CA3 CNIH3 AANAT PRR35 CT47A11 UNC5A DLX4 DUSP10 DIAPH3 ADRA1D GJB2 GLI1 CACNA1E ZNF488 ITGB3 CA9 KRTAP17-1 CLSPN MEGF11 VIPR1 PRB3 ELFN2 PLCXD2 PDE5A GPD1 MVD PGP ADGRB1 AQP10 SHANK2 CLEC3B GABRB1 H4C3 CCDC66 TERT GAS2 PTN SEMA3A ASXL3 ARHGEF3 RORC TMEM37 IBSP TSPAN32 C11orf21 CTU1
Column: pone.0211333.s006.xlsx-2_DEG_down-gene_symbol

Genes (201): IFIH1 PTPRD FAM107A CPNE6 NFKBIZ PLEKHA5 HES1 MICALL1 CRYM ANXA4 DACH1 TNFRSF21 INSL3 EMB PRRX1 ATOH8 SMOC1 FN1 OTUD1 TMSB4X LMCD1 ANKH SOCS5 LAMB3 GPM6B SP110 CLCF1 C1orf116 VAT1L RCAN2 DDX3X KIFAP3 PELI1 FAP SPRED1 DMD KLHL14 LRRC37A3 PLCB4 CCDC126 SCARA5 ARHGEF15 ADGRA3 ARRDC3 PTPRZ1 IL32 PGM5 EGR3 PTPRG SLAIN1 INPP4B RASSF8 PHACTR3 EMP1 CAMK2A CABCOCO1 SGK1 PLEKHH2 PTX3 MAFB PACSIN1 BMF CPM KLF13 HOXC13 ZFP36L2 TLN1 LMO2 PSD2 CX3CR1 LTBP2 CSRNP3 NAV3 CCN2 PDGFC TOX NRP1 NTRK2 NR1D1 MERTK SEMA3C RAB28 CNTNAP4 ETV5 STAT1 BCL6 TGFB2 PPP3R1 ZNFX1 NXNL2 IFFO2 SGCA NUAK1 SEMA6D PALM2AKAP2 GAB2 ZNF503 ABCA1 ITGA6 GADD45B CDK8 ITIH5 SFRP1 EXT1 IGFBP5 DPT DIPK2A PLA2G4C MOXD1 CACNA2D3 FRMPD4 SPRY2 ZEB2 FZD1 AKR1C1 SAT1 KLF9 CCN1 ARHGAP29 RGL1 ACVR1 LRRC8C EIF4E3 PLA2G5 RBMS3 BCL2L11 ZFP36L1 CYRIA ANGPT1 CTSF LRRTM1 RGS2 TSC22D1 MTSS1 GADD45A MAN1A1 STK32B SUSD5 TMEM47 ADAMTSL3 NR4A2 SERPINE2 NEBL TLE4 CHST8 PRICKLE2 CNTN1 MEMO1 PHLDA1 TFPI2 ADAMTS5 HCK MANSC1 AGT TMEM201 ADAMTS2 TBX5 SIM2 DUSP4 TAFA2 NFATC2 SAMD4A ADAMTS6 ZNF710 RNF128 DUSP5 ELL2 MEGF10 NAA15 RFTN1 KLF3 CRY2 SERPINI1 MECOM ENOX1 CRYAB PPP2R2B PTPRM ADAMTS3 SPRED2 TIMP2 BMP2 PLAAT5 ID4 CYP4X1 SLC4A4 AHR RBP1 TIMP3 CD14 FGF18 LGI4 FBN1 SLC35F3 RIMBP2 PDGFRB FGL2 HMGA1 DIXDC1 RUNX1 AXIN2
Column: pone.0211333.s006.xlsx-5_GBR-DEG_up-gene_symbol

Genes (104): CLEC3B PLCXD3 TMEM37 ARHGEF3 HGF CCDC66 ARL4C TERT MNX1 AAK1 PPP1R14C PLCXD2 DLX4 MEGF6 GPAT2 CT47A11 SFN ABLIM1 SEMA3A DOK7 MAGEA6 HHIP ANGPT2 HHIPL2 VIPR1 A4GALT CPZ MATN2 EPHA5 FLRT3 A2ML1 PPM1F FOXL1 ASTL VEGFA GDF10 GLI1 DCLK2 DNAH11 MUC3A PTN SEMA5B DIAPH3 ADAMTSL1 CA3 MMAB IGDCC3 HES6 SLIT3 FBN3 CLSPN TTC39C RTN4R CSDC2 NEUROD2 KCNJ8 SMARCA4 PTCH1 CNIH3 PTPRN2 STAC FADS3 MEGF11 TLR5 PRDM13 CHAT ASXL3 PCP4 SEMA6B ADGRV1 CNTN5 PRKCB PCDHA8 ANOS1 GMDS PODXL DUSP10 SLITRK5 TMSB15A H4C3 TRIM29 RORC UNC5A SHANK2 CACNA1E ADGRB1 TMPO LAMA1 ETS1 ELFN2 EVX1 ARHGAP26 GABRB1 ADGRL3 GAS2 CDCA7 CDH13 IAPP ADRA1D CEACAM19 YPEL1 PTPN14 KRTAP17-1 PDE5A
Column: pone.0211333.s006.xlsx-6_GBR-DEG_down-gene_symbol

Genes (18): FADS3 GPAT2 MERTK CT47A11 MEGF10 FZD1 MOXD1 RBP1 ARHGAP29 STAT1 TIMP2 SFN MNX1 HMGA1 NAA15 MUC3A FBN3 CX3CR1
Column: pone.0211333.s006.xlsx-9_Geneset_a-Target_gene_symbol

Genes (50): NR1D1 MICALL1 MEMO1 PLA2G4C TMSB4X KCNJ8 MEGF11 ASTL LRRC8C H4C3 NXNL2 PLAAT5 HHIPL2 PTPRZ1 ELL2 A2ML1 CRYAB PLA2G5 PTPN14 KLF13 CEACAM19 CCDC126 KLF9 VAT1L SAT1 MAGEA6 ZNF503 FAP GLI1 PELI1 TMEM201 TMEM37 KRTAP17-1 EGR3 INSL3 CD14 ZNFX1 IAPP LGI4 UNC5A ADAMTS5 DOK7 HES6 TBX5 ANGPT2 NFKBIZ TSC22D1 DPT GAB2 FAM107A
Column: pone.0211333.s006.xlsx-b-Target_gene_symbol

Genes (78): CPNE6 FOXL1 HCK PLEKHH2 SERPINE2 ZNF710 CYRIA CSRNP3 ADGRA3 PODXL HOXC13 TERT PCDHA8 BMF CCN1 IL32 CCN2 DUSP4 PRDM13 CDCA7 SMARCA4 ABLIM1 LAMB3 DLX4 CYP4X1 VEGFA EPHA5 RORC RNF128 TLR5 ARRDC3 CA3 YPEL1 AKR1C1 EIF4E3 C1orf116 IGFBP5 CSDC2 AGT CLCF1 ITGA6 ARHGEF15 SUSD5 ITIH5 LAMA1 SIM2 PHLDA1 TOX HHIP PPM1F PPP1R14C SGCA RGS2 MEGF6 GPM6B CABCOCO1 FLRT3 PPP3R1 NEUROD2 EVX1 CLSPN CLEC3B A4GALT RASSF8 ADAMTSL3 SLITRK5 CAMK2A TLN1 TTC39C GADD45A KLF3 ENOX1 HGF MAFB ASXL3 PDGFRB CPZ TFPI2
Column: pone.0211333.s006.xlsx-c-Target_gene_symbol

Genes (11): EMP1 FN1 SLAIN1 TIMP3 MATN2 IGDCC3 NAV3 CRY2 PTN GADD45B NTRK2
Column: pone.0211333.s006.xlsx-d-Target_gene_symbol

Genes (5): VIPR1 CTSF ADAMTS6 SEMA6B CRYM
Column: pone.0211333.s006.xlsx-e-Target_gene_symbol

Genes (100): BCL2L11 ID4 SLIT3 PGM5 FBN1 CHAT LRRTM1 ETV5 SEMA3C AAK1 LMCD1 CPM NUAK1 DIAPH3 TRIM29 RIMBP2 ZFP36L2 PSD2 PPP2R2B PTX3 PRRX1 CNIH3 FGF18 TMSB15A TMPO TAFA2 SOCS5 HES1 GDF10 ARHGAP26 AHR SEMA3A ACVR1 DIPK2A PLCXD2 KLHL14 ADAMTS3 SERPINI1 STAC SP110 SEMA5B PDGFC DACH1 CDK8 SPRED1 PHACTR3 GMDS KIFAP3 AXIN2 CHST8 PLEKHA5 DNAH11 DUSP5 ZFP36L1 LTBP2 CCDC66 MANSC1 ZEB2 SCARA5 PRKCB ANXA4 ADRA1D ELFN2 ANGPT1 SAMD4A BCL6 IFIH1 CNTN1 PLCXD3 ADGRB1 DCLK2 TGFB2 DUSP10 NFATC2 BMP2 LRRC37A3 ARL4C CNTNAP4 ANOS1 GABRB1 RCAN2 MAN1A1 RGL1 SPRED2 TMEM47 TLE4 SMOC1 PALM2AKAP2 SLC35F3 LMO2 ANKH OTUD1 TNFRSF21 DDX3X PTCH1 PDE5A PRICKLE2 IFFO2 PTPRG SGK1
Column: pone.0211333.s006.xlsx-f-Target_gene_symbol

Genes (43): DIXDC1 SHANK2 CNTN5 SLC4A4 CDH13 STK32B SPRY2 ETS1 FRMPD4 RBMS3 ADAMTS2 ADAMTSL1 RFTN1 PLCB4 PTPRN2 CACNA1E FGL2 MMAB PTPRM EMB ABCA1 SFRP1 ADGRV1 GAS2 RAB28 PACSIN1 NR4A2 ADGRL3 INPP4B EXT1 PTPRD NRP1 ATOH8 NEBL MECOM RTN4R DMD ARHGEF3 CACNA2D3 PCP4 MTSS1 SEMA6D RUNX1
Column: pone.0211333.s006.xlsx-g-Target_gene_symbol

Genes (23): SLC38A5 ARHGAP9 CASD1 IKZF5 CERKL DCAF12 PLAGL1 EIF5B CCNL1 NUP98 CAPZA1 ACBD3 SYTL2 AP1M1 BCAP31 KCNK10 MT-ND4 GGCX EMP1 PPP4R3A MT-ATP6 TLK1 PHLDA1
Column: pone.0211333.s008.xlsx-set_u-Target_gene_symbol
Caption: gene lists resulting from all analyses are provided as supplementary information files (S1 to **S4**)  Lists of conserved GLI binding regions in human and mouse.(XLSX)  Click here for additional data file

Genes (7): FGF10 PALM2AKAP2 NCOR2 ZFP36L1 HAS2 GLRA1 PTCH1
Column: pone.0211333.s008.xlsx-set_y-Target_gene_symbol

Genes (6): PLK3 MPZL3 RTN4R GADD45B ITIH5 ADGRB1
Column: pone.0211333.s008.xlsx-4_DEG_set_a--Target_gene_symbol

Genes (8): USP53 PPP3R1 CYRIA CNTNAP4 NAA15 FOXL1 NR1D1 CPNE6
Column: pone.0211333.s008.xlsx-b--Target_gene_symbol

Genes (138): COL8A1 VAT1L TRIB1 SEMA3C ATOH8 PTGES NINJ2 HHIP CNIH3 SEMA3A PCDHA8 TIMP2 MTSS1 EVX1 RAB28 ITGA6 RASSF8 CHST2 CPZ IFIH1 BICRA NFATC4 PRRX1 ELK3 FGF18 CACNA2D3 ADGRL3 ARHGAP26 KCNJ8 CLCF1 AXIN2 FZD1 ARL4C BMP4 PRKCB TRIM29 PTN PGM5 SLC4A4 PDE5A CNTN1 PODXL GPR119 INPP4B PTX3 ENOX1 ADGRV1 CACNA1E FGF2 DNAH11 SPRED2 SPRED1 ID4 IRS1 RNF128 SMARCA4 SPRY2 ADAMTS3 RIN2 TLE4 SNAI2 ADAMTS6 GPR88 CRYM SPOCD1 SPRY1 BMP2 DIO3 MAN2A1 CDCA7 AFAP1L2 KLF10 CCDC88C RHO ZNF710 PRICKLE2 DCLK2 CABCOCO1 SCARA5 LRRC8C RUNX1 SIM2 DIPK2A PDGFC ANGPT1 CHRNB2 SFRP1 SLIT3 PELI1 HGF GLRB GMDS NUAK1 PACSIN1 CCN1 PTPN14 STK32B PLCXD3 MEX3B PHACTR3 RTL3 PLCXD2 NYNRIN ARHGEF3 SLAIN1 KLF3 PTPRG CRY2 FN1 ASXL3 KLF9 H1-5 HAS3 MEGF10 MEGF11 PIM3 NTRK2 SNCB FBN1 STAC DUSP10 IGDCC3 CDH13 PTPRD LMO2 ZEB2 E2F2 TBX5 EPHA5 PER1 LMCD1 HMGA1 MSX1 SAMD4A CDK8 MERTK PTGS1 DDX3X
Column: pone.0211333.s008.xlsx-c--Target_gene_symbol

Genes (37): GLI1 ADAMTSL1 NFATC2 SMAD7 ZFP36L2 DUSP4 EXT1 EMP1 ID2 VEGFA ABLIM1 ZFP36L1 PLPP3 MNX1 PTCH1 ETS1 MECOM LRRTM1 DMD PALM2AKAP2 MAFB PLCB4 SEMA6D DIAPH3 CHST8 NEBL GDF10 MEMO1 RCAN2 LTBP2 HES1 KIFAP3 PTPRM CPM PPP2R2B PHLDA1 ZNF503
Column: pone.0211333.s008.xlsx-d--Target_gene_symbol

Genes (21): SEMA5B ADAMTSL3 ACVR1 CCN2 CSRNP3 TIMP3 RBMS3 NRP1 BCL6 CNTN5 TSC22D1 GADD45A RGL1 CCDC66 PLEKHA5 SMOC1 GAS2 DIXDC1 DACH1 EIF4E3 NR4A2
Column: pone.0211333.s008.xlsx-f--Target_gene_symbol

Paper: PMC6350985
